Paper: PMC3142177
Source: Rummagene, which extracts columns of genes from supplementary tables. Genes are given as human symbols even where the study used another organism, and not in the table's order.

Column: pone.0022672.s009.docx-0-Protein_gene
Caption: of ribosomes, Western blotting was performed using a range of commercially-available antibodies (Supporting Information **Table S8**)  Characteristics of antibodies used to analyze changes in proteins expressed following RPL19 knockdown. Details of protein expression by Western Blotting analysed using a range of mono-specific antibodies to define changes in cellular phenotype following RPL19 knockdown.(DOCX)  Click here for additional data file
Genes (10): AGR2 ERBB2 FABP5 GAPDH MMP13 MMP3 RPL19 S100A4 SCN3A SPP1

Column: pone.0022672.s008.docx-0-Gene_Name
Caption: genes differentially-expressed, only two glycosyltransferase genes were significantly affected following RPL19 knockdown (Supporting Information **Table S7**)  Glycosyltransferase and ion-channel genes modulated following RPL19 knockdown. Following RPL19 knockdown, modulated expression of only two glycosyltransferase genes was detected but with more profound changes to ion channels indicating significant changes to cellular homeostasis.(DOCX)  Click here for additional data file
Genes (10): CLCN4 CLCN5 CSGALNACT2 KCNAB2 KCNJ12 KCNJ6 KCNQ2 MGAT4A SCN3A SCN9A

Column: pone.0022672.s003.docx-0-Gene_Symbol
Caption: differentially-expressed genes in these two categories are summarized in Supporting Information Tables S1 and **S2**  Top 50 genes down-regulated (fold change). Genes are arranged in descending order according to log2 fold change with corresponding p-values.(DOCX)  Click here for additional data file
Genes (48): AGR2 AKT3 BDKRB2 BIRC3 C3 CALHM2 CCL2 CCL20 COXFA4L3 CTAG1A CXCL1 CXCL6 CYB5R2 CYP1B1 DNAJC15 FBLN1 FZD7 GPC4 HENMT1 HOXB6 HOXB9 HS6ST2 IGFBP2 IGSF3 KCNJ12 KLF9 LCN2 MAGEC2 MBNL3 MPP1 NNMT PCSK9 PDZD2 PPP4R2 PTX3 RFTN1 S100A9 SAA1 SERPINB3 SLC43A3 SLPI STAT6 TMLHE TRABD2A TRIM15 VNN1 ZC3H12A ZC4H2

Column: pone.0022672.s002.docx-0-Gene_Symbol
Caption: The top 50 differentially-expressed genes in these two categories are summarized in Supporting Information **Tables S1**  Top 50 genes up-regulated (fold change). Genes are arranged in descending order according to log2 fold change with corresponding p-values.(DOCX)  Click here for additional data file
Genes (39): AHNAK2 AHRR APC2 ARMH4 C5 CCDC50 CEP15 DKK1 DNAAF11 EN1 EPHA5 FN1 FSTL5 GAGE7 GNG7 GREM2 GRPR HMCN1 KCNJ6 LRRC34 LUZP2 LXN MAGEB2 MAP1B MMP1 MMP13 MMP3 PCDHB2 PMEPA1 RIPOR2 SAMD3 SCN3A SLC14A1 SLC8A1 SLITRK6 TMEFF2 TNXB TTN ZNF248
